Paper: PMC1783851
Gene lists read by software from the paper's tables and supplementary files (Rummagene). Names were converted to human gene symbols, whatever the organism studied; row order is not kept.

Column: 1471-2164-8-10.nxml--GENE
Caption: compared the application of the Two-Array Method and TAMGeS by genotyping 25 SNPs (Table **3**)  SNP listNGFBNTRK1BDNFNTRK2NGFR
Genes (5): BDNF, NGF, NGFR, NTRK1, NTRK2
